Paper: PMC8270845 (part 1 of 7)
Gene lists read by software from the paper's tables and supplementary files (Rummagene). Names were converted to human gene symbols, whatever the organism studied; row order is not kept.

Column: 401_2021_2322_MOESM4_ESM.xlsx-Tab1-Tab_1_Primary_bulk_DE
Caption: Supplementary file4 (XLSX 208 KB)
Genes (724): TRPS1, EVI5L, PIEZO2, PDE1A, KPNB1, CDK18, PPP2R2A, ITCH, GAB2, MAP2, PDK4, CRYAB, ELOVL5, SYNJ2, RPS18, SOX5, DCLK1, TF, RPL27A, NCOA7, ACSL1, ARHGEF3, PDE8A, LPGAT1, LPAR1, DIXDC1, NAV1, USP48, ELOVL1, SEMA3B, DOCK5, NUCKS1, AFF1, PAFAH1B1, MYO1D, UBE2R2, GPM6B, WIPF1, PLD1, CRTC3, MEGF10, KCNN3, CNTN2, RBPJ, LRRTM4, NENF, ERC2, CSNK2A1, GSN, FUT8, TRPC4AP, SHROOM4, ELMO1, CELF2, ZFYVE16, OPHN1, TPT1, MT-ND4, ZBTB20, PTP4A2, CLEC16A, NFIB, MAP3K13, PLCB1, SEMA6A, EPHB1, CSMD3, FGF14, GRM3, DENND5A, NLK, CTNNA3, PLXDC2, AKAP6, RALGAPA1, TRIM9, ADGRV1, SLC31A2, CERS2, ADAMTS4, GPR37, DHFR, CPQ, MAP7, GRM7, FAM171A1, SIRT2, NCAM1, ABCA8, RETREG1, RFX4, MDGA2, RPL31, PLA2G4C, LSAMP, MBP, PSEN1, CARNS1, MT-ND1, ABCA2, DSCAM, SNTG1, REV3L, NKAIN3, CNTN1, PIP4K2A, BTBD3, CACNB2, CADPS, AK5, NIPAL3, DTNA, ENOX1, FAM107B, DIP2B, SSH2, OGA, FADS1, RPL10, KCNMA1, PRNP, CORO2B, USP54, GPM6A, MYO1E, NRXN3, NALF1, KALRN, KIF13A, ENOSF1, PITPNC1, RNF220, RASGRP3, ADGRB3, FYN, APP, SLC4A8, KIAA0930, MYO6, AGFG1, HSP90AA1, SASH1, TIMP2, NAV3, PLEKHB1, LDB3, DNER, DPYD, HSPA1A, TMSB4X, TTYH2, MSI2, ZNF644, EHBP1, CNTNAP4, FRMD5, CLDND1, LRP1B, APOD, ADIPOR2, YWHAQ, ATP8A1, MEIS2, DNAJB2, SLC5A11, CHST11, EIF4G3, GAPDH, PARD3, SLC44A1, PPP6R2, FEZ1, MT-ND3, PIK3C2B, PLEKHH1, GREB1L, LITAF, MOB3B, KIF13B, SLCO1A2, TJP1, CYRIB, SYT1, GPC5, PBX1, UNC5C, RPS3A, GJB1, RYR3, ATP10B, SLF2, ARFGEF3, AFMID, FGF12, ITPKB, TNRC6A, RNASE1, LRRFIP2, CNDP1, ANKH, RILPL1, SCD5, ACTN4, LIPA, FAR1, AGTPBP1, TMEM144, CPE, CTSB, TRIM2, DPYSL2, TSC22D1, GLDN, CLDN11, FKBP5, PPP1R16B, ERMN, RPS23, NCKAP5, SLC9A9, ITPR2, RPS2, WNK1, PLLP, MBNL2, LMTK1, PCSK6, CCP110, RASGRF2, FGFR1, RPL37A, POLR2F, SGIP1, PSAP, PLIN3, DPP10, PADI2, RYBP, DAPK1, VMP1, FAXDC2, DLG1, ENPP2, MYO9B, PTGDS, NEO1, VAMP2, FOXN3, DLG2, DAAM2, ZCCHC24, STMN4, PPFIA2, EVI2A, RASGRF1, LANCL1, PDE4DIP, ARHGAP26, RERE, ERBB4, TCF12, ROBO1, SEMA4D, NRXN1, PRRG1, SLC1A2, RPL18, PTPRM, TBC1D12, ACTB, PLEKHA5, SORT1, SRPK2, SEPTIN8, SLCO3A1, HNRNPK, SLC27A1, DEPTOR, KMT5C, SGK3, ERBIN, LHPP, CHN2, RPL34, FCHSD2, RPL7A, LARP6, ERBB3, GRIK2, GLUL, MAP4K4, CPEB1, MSRA, TMEFF2, WDR20, RPS26, ASAP1, PPP1R14A, FXYD6, RASAL2, SECISBP2L, SESTD1, ATXN2, FRMD4B, TNIK, NRCAM, GLTP, EPB41L2, HYDIN, GRAMD2B, MAML2, DAB1, MT-ND2, FAM124A, BCL2, ANK3, SLC24A2, RGS7, FHIT, DCLK2, SLC35F1, SLC38A2, SCD, LRRC4C, UBE2E2, CCNY, EEF1A1, ASPA, APC, SH3D19, PRR5L, NPC1, CADM2, AHCYL1, TMEM59, C10orf90, CADM4, FAF1, RNF13, VWA1, ZNF638, KLHL32, COBL, HS3ST5, ALCAM, CNTNAP5, CHL1, GFAP, OSBPL1A, CLIP1, JAM3, ANLN, RPS8, GRIA2, MAG, RAB40B, CAMK2N1, MON2, QKI, TPPP, APLP1, MAPK10, TMEM132D, UBL3, ZEB2, SMYD3, PHLDB1, TMTC2, TECPR2, AMER2, PDZD2, RPL26, CDKN1C, SUN2, TSC22D4, TMEM184B, LDLRAD3, TRPM3, TMEM87A, SEC14L5, RPL28, DPP6, VRK2, ASB3, CPD, PRKCE, NLGN1, PRUNE2, USP32, FNBP1, MYRF, NSMCE2, PPP1R21, CLIC4, ST6GALNAC3, EPN2, RPL41, DLC1, CDH13, P2RX7, NKAIN2, TUBB4A, CTNNA2, RPS20, CALN1, FMNL2, KCNMB4, PLPP1, BCAS3, RPL13A, CACNA2D1, LHFPL3, PACS2, RORA, SIK3, MT-CO3, CPM, NDE1, HIF3A, PLPP3, RPL23, EXOC6B, MT3, PLAAT3, MAGI2, GPR155, AGAP1, EDIL3, MAP7D1, PTMA, SCARB2, RPL15, CACNA1A, KIAA0232, BCAS1, TSPAN5, RPS6, UVRAG, FGFR2, SNX29, BICD1, PHLPP1, GNAS, ANKIB1, HBS1L, SLC1A3, DNM2, HEPACAM, ZDHHC9, ZDHHC20, BACE1, LRCH3, IQGAP1, DTNB, HIPK2, NAV2, DLGAP1, EPS15, COL4A5, GNAI1, RPL13, GLIS3, DCC, DOCK3, PARD3B, ADGRL3, RFTN2, HSP90AB1, EFHD1, FTH1, KLHL4, RAPGEF5, SEPTIN7, TMC7, SETD5, SLC25A13, BCL6, SHTN1, MKLN1, PRKG1, DNM3, RTN4, NECAB1, RBFOX1, ARID4B, RPL30, PTBP2, SH3GL3, FTL, SLC48A1, GATAD2B, FRYL, CLMN, PRKACB, CDC14B, LRRC8D, SOX6, SLC20A2, NTRK3, CAMK2D, SPP1, APBB2, MED13L, SAMD12, MAP3K5, CCNI, TMTC4, TMCC3, CACNA1C, HHIP, FA2H, ATG4C, PTPRZ1, SPOCK1, SLC12A2, CMTM5, SLC8A1, SLTM, MT-ATP6, PTPRK, TULP4, SOX8, OPCML, ITGA2, MAL, STK39, PNISR, OPALIN, RPLP1, MOG, PCDH9, ATM, ATP2A2, SNX1, NAPEPLD, MT-CO1, AGPAT4, DOCK1, UBE4B, NRG3, MOBP, MINDY2, TMEM165, SLC22A17, ADAM10, CAMKMT, ANKS1B, CCDC88A, GPC6, PICALM, NBEA, ARHGEF4, MARCKSL1, PXK, SLAIN1, SORL1, KCNH8, ARHGAP21, PLD5, LAMP1, FAM222B, RPL24, FRMD4A, SPOCK3, DIAPH2, BIN1, KIRREL3, CREB5, PPP3CA, DGKG, GNAO1, ARHGEF2, KLK6, MAP4K5, LAMP2, NCAM2, RIMS2, PDE4B, CDK17, SLC35D2, CTNND2, DYNC1I2, ATP2B4, GATM, DPYSL5, EIF4A2, NPAS3, RPL37, RTN1, RHOBTB3, ACER3, ASTN2, ARL8A, STRN, RDX, CDK19, ATP1A1, GPRC5B, NEBL, RHOU, RAB30, GABRB1, PHACTR4, CAMK1D, OXR1, S100B, TTLL7, KIF5C, MYCBP2, KIAA1217, CBR1, VCAN, SMOC1, PKP4, CLU, PIAS1, NXPE3, ST18, PRKCA, COLGALT2, KAZN, YPEL2, TUBA1A, BICRAL, ADCY2, ZKSCAN1, PAFAH1B2, DOCK9, PEX5L, HHATL, CACNA2D3, TESK2, IL1RAPL1, GPSM2, IMMP2L, CLASP2, ENDOD1, LONP2, PMP22, CUEDC1, PLP1, CNKSR3, BCKDHB, GNA12, ATP1A2, NT5DC1, NUDT3, CCSER1, NCOA1, CLIP2, RPS16, QDPR, TTLL11, RICTOR, MVB12B, PTPRG, MTUS1, SRCIN1, ATRNL1, GALNT13, GNG7, SYNDIG1, TTC28, RUFY3, OSBP2, DSCAML1, MGAT4C, ANAPC5, FAM13C, CDH20, PTPRS, HIP1, SPARCL1, MXI1, HSPA2, PTK2, UGT8, APBB1, PLCL1, LARGE1, SELENOP, EML2, RAP1GDS1, TMEM63A, ZNF280D, TRIO, RPS28, LUZP2, CERCAM, DNAJC6, CNP, KCNIP4, SORBS1, MAN2A1, PKM, PSME4, GOLM2, ZNF536, FGF1, SGCD, PPM1H, NTRK2, PAQR8, CASK, GAB1, RPS6KA2, ABHD12, INSR, SLC39A11, RPS24, DOCK10, FOLH1, LIMCH1, MTSS1, LPIN1, ABR, CAMK2G, IRS2, AOPEP, MTDH, PTPRD, PCDH15, SREBF2, SPAG9

Column: 401_2021_2322_MOESM4_ESM.xlsx-Tab2-Tab_2_Primary_oligodendrocyte_DE; 401_2021_2322_MOESM4_ESM.xlsx-Tab9-Tab_9_Subset_oligodendrocyte_DE; 401_2021_2322_MOESM5_ESM.xlsx-Tab_2-Tab_2_Input_genes_for_OLs
Caption: Supplementary file4 (XLSX 208 KB)
Genes (304): PACS2, RPS16, RPL21, CADM2, EIF4G3, CRYAB, LDLRAD3, SEMA4B, SLC27A1, FNBP1, ELMO1, ZNF532, TMEM144, EPB41L2, TPT1, HSPA1A, R3HDM2, PIEZO2, GIPC1, RPL23A, RNF13, SESTD1, MYRF, PAFAH1B1, TRIM2, CPM, PIK3C2B, DTNB, GAPDH, AFMID, PSAP, CCNI, GALNT13, TJP1, RPS6, RPS3A, KCNMB4, GLTP, SLTM, CTNND2, GOLM2, NRXN3, RPS11, AGAP1, PADI2, CNKSR3, GPM6B, NPEPPS, PSEN1, SGK1, NIPAL3, PLEKHB2, VAMP2, RPL18, MVB12B, ASPA, CDK18, SPATA6, RPS12, DYNLL1, GOLGA7, HSP90AB1, PLPPR1, RPLP1, GSN, MXI1, RPL31, PTBP2, KMT5C, TMBIM6, MT-ND1, EEF1A1, ATXN2, RPL38, PHACTR4, RPL23, RPS25, RPL11, RPL41, GNAI1, HIP1, ERMN, TAOK1, TMEM63A, DENND5A, RNF220, SGK3, CCDC88A, PPP2R2B, CLDND1, SYNJ2, RPS9, PHLPP1, FAU, PAQR8, EIF1, CNTNAP4, BPTF, CCNY, RPL37, PEX5L, YWHAQ, FAF1, SCD5, EPN2, GAB1, MARCKSL1, SH3GL3, CDH20, EPHB1, QDPR, RPL15, DNER, MT-ATP6, SCD, CERCAM, CORO2B, PER3, OPALIN, RGCC, RPL28, GATAD2B, UBL3, FA2H, PTMA, CACNB4, ADAM10, CNDP1, LAMP2, GLDN, SPOCK1, DNM2, NPC1, FUT8, SGCD, RPL5, CRTC3, QKI, ARID4B, RPS24, RPS17, FTL, RPL17, DEPTOR, PLP1, ITCH, CAMKMT, TMTC4, LANCL1, RPS23, CLU, TTYH2, GNG7, RILPL1, LRRFIP2, DPP10, SASH1, RPS8, RSF1, FRMD4B, ST6GALNAC3, CDK19, FTH1, RAPGEF5, MT-CO3, RPL34, RPL24, FRMD4A, EML2, YWHAZ, SNX1, DPYSL5, ROBO1, RPS15, RPS28, PRUNE2, APP, RYBP, AGFG1, TMSB4X, DIP2B, RPL13, UBE4B, HSP90AA1, AK5, DDX17, TF, GNA12, MYO6, RASGRP3, KLHL4, FYN, PXK, PTN, DSCAML1, RPL4, RPS27A, SSH2, CALN1, USP54, CLASP2, TMC7, UNC5C, TBC1D12, NDRG1, SREBF2, ZDHHC20, LRCH3, RPL30, CAMK2N1, TMEM165, PDE8A, SLC22A17, CCAR1, PPP6R2, MOBP, HHIP, ARL6IP5, PPP1R16B, DLG2, HTRA1, RPL27A, SECISBP2L, PRR5L, APLP1, MT3, NT5DC1, MYLK, MYO1E, DHFR, CUEDC1, GAB2, RPL37A, CYRIB, RPLP2, RPS2, RHOBTB3, SPP1, KLHL24, PLD5, CLIP2, RUFY3, PDK4, ATP1B1, ZCCHC24, OSBP2, ACTN4, RPL19, CARNS1, CREB5, ADK, EIF4A2, TUT4, LDB3, UGT8, MINDY2, RPS20, RPS14, FRMD5, SLC24A2, FGD4, PLLP, ANKS1B, PEBP1, RPL13A, FMNL2, SEPTIN7, CNTN2, SLC5A11, CDC14B, DLC1, UBE2D2, PLD1, HSD17B12, RPL7A, KIAA0930, POLR2F, PPDPF, FOLH1, NUCKS1, MDGA2, TRPC4AP, SPOCK3, RPS3, RPS26, NIPA1, GRID2, RPS18, RICTOR, NSMCE2, MT-ND2, MYO1D, TMTC2, PLEKHH1, RERE, FAM222B, CDK17, MAL, PCSK6, RPL26, RPL10, MAGI2, ARMC9, SEC14L5

Column: 401_2021_2322_MOESM4_ESM.xlsx-Tab2-Unnamed_6
Caption: Supplementary file4 (XLSX 208 KB)
Genes (38): CDH20, PSEN1, SLC24A2, RPL27A, DLG2, DLC1, CDK18, RNF220, SPOCK1, CAMK2N1, NRXN3, FYN, PEX5L, RPL26, RPS26, PLP1, FRMD5, FMNL2, TRIM2, UNC5C, FTH1, DHFR, AK5, GRID2, KIAA0930, CRYAB, EEF1A1, KCNMB4, CADM2, IL1RAPL1, MT3, CERCAM, MAGI2, PDE8A, FTL, NT5DC1, SH3GL3, QKI

Column: 401_2021_2322_MOESM4_ESM.xlsx-Tab2-Unnamed_12
Caption: Supplementary file4 (XLSX 208 KB)
Genes (84): CNDP1, ARL6IP5, EPB41L2, DPYSL5, CARNS1, ACTB, ERMN, CERCAM, GSN, YWHAQ, RTN4, SGK1, DNER, RPL27A, CLU, HSPA1A, MT-CYB, S100B, SEPTIN8, LGALS3BP, TMTC4, PPP2R2B, PLEKHB1, ADARB2, YWHAB, MT-CO1, TF, RPS23, CRYAB, KPNB1, HSP90AA1, CSRP1, KCNMB4, MT3, CADM2, TUBB4A, MBP, SH3BP5, RSF1, MT-CO3, FTH1, CNTN2, ACTN4, FXYD6, ATP6V1E1, ATP6AP2, SCD, TUBA1A, RPS8, ANKS1B, TNFRSF21, GATM, CAMK2N1, TSC22D4, KIAA0930, VWA1, AK5, ACTG1, EEF1A1, TPPP3, MT-ND1, HSPA2, CA2, CNP, VAMP2, PPP1R14A, NIPA1, UGT8, SPOCK1, QKI, RPS26, PARP1, ANLN, RAPGEF5, QDPR, DHFR, MOBP, DHCR24, SLC38A2, MAP7D1, MT-ND2, GXYLT2, LANCL1, HNRNPK

Column: 401_2021_2322_MOESM4_ESM.xlsx-Tab2-Unnamed_18
Caption: Supplementary file4 (XLSX 208 KB)
Genes (112): FAM222B, COL4A5, CRTC3, USP48, RAPGEF5, TMEM165, PHIP, RNF220, ACTB, SEC14L5, BIN1, GNB1, MARCKSL1, GAB2, CADM2, SLC27A1, HIP1, SPOCK1, PTMA, FRMD5, CDK18, SREBF2, PAFAH1B1, TRIM2, CNDP1, GATAD2B, TCF4, DEPTOR, TSC22D4, ARAP2, CALN1, RAB10, KIAA0930, CTNND2, ZEB2, CDK19, MFSD11, ATP8A1, TMBIM6, KCNIP4, PTGDS, MAN2A1, DAAM2, TJP1, ZBTB20, RBM6, TBC1D12, SSH2, CREB5, ITCH, MBP, TTLL7, CAMK2N1, NFASC, POLR2F, TRPC4AP, GRID2, CRYAB, FRMD4B, DENND5A, RERE, R3HDM2, PSEN1, WSB1, CYRIB, TUBB4A, PIK3CB, RILPL1, SLC5A11, CLIP2, PCDH9, KMT5C, ANO4, UBE2R2, CCAR1, GIPC1, TMEM144, DIP2B, NDE1, DNM2, TAOK1, TSC2, PXK, OR52I1, CNP, MAL, FA2H, FAM168A, PPP6R2, GNG7, ABTB2, IGF1R, APLP1, EEF1A1, SHTN1, SLAIN1, PLP1, PEBP1, BCAS1, SPATA6, PPP2R2B, CERS4, SNX29, CORO2B, FMNL2, EPB41L2, PTN, FTH1, CEP83, NLGN1, CPEB1, EIF4G3

Column: 401_2021_2322_MOESM4_ESM.xlsx-Tab2-Unnamed_24
Caption: Supplementary file4 (XLSX 208 KB)
Genes (6): SPOCK1, SREBF2, CAMK2N1, CRYAB, CADM2, MT3

Column: 401_2021_2322_MOESM4_ESM.xlsx-Tab3-Tab_3_Primary_astrocyte_DE; 401_2021_2322_MOESM4_ESM.xlsx-Tab10-Tab_10_Subset_astrocyte_DE
Caption: Supplementary file4 (XLSX 208 KB)
Genes (94): CAMK2G, AHCYL1, SIAH1, GAPDH, HSPA1A, CRYAB, PARD3, UBC, FYN, TRIO, CD44, ATP1B2, IGFBP5, IFITM3, ITPKB, FAM107A, TNC, TF, HSPA1B, NTRK2, BAG3, MT2A, RGS22, PPP2R2B, RFX4, HILPDA, MKLN1, CNP, MAPK4, HIF3A, FKBP5, REV3L, CCDC148, SORBS1, MMD2, ADAMTS9, GALNT15, CNTNAP3B, IRAG1, TPST1, IRS2, ELN, DCLK2, CTNNA2, EDNRB, PLEKHA5, RGS7, VEGFA, NWD1, LRP1B, RHOBTB3, PXDN, SLC14A1, C2CD2, EFCAB3, RNF19A, NTM, PDE8B, DLGAP1, GINS3, GABBR1, BCL6, CHI3L1, WSB1, CADPS, ADCY2, DNAJB1, SERPINA3, GLIS3, MAN1C1, LRRTM4, APLP1, CLU, PLP1, HSPB8, EPHB1, DAAM2, FAM171A1, SLC39A14, KLHL24, DAAM1, NKAIN3, CNN3, TRIM9, PDK4, PFKP, MGST1, ANGPTL4, CSNK2A1, OSBPL11, HSPB1, DTNA, TSC22D1, MAP3K13

Column: 401_2021_2322_MOESM4_ESM.xlsx-Tab3-Unnamed_6
Caption: Supplementary file4 (XLSX 208 KB)
Genes (40): LRRTM4, CYP4F3, ADAMTS9, OSBPL11, ARL17B, CLU, FYN, HSPB1, CAMK2G, ADCY2, ELN, SLC14A1, EPHB1, MMD2, RNF19A, HIF3A, FAM107A, CTNNA2, TNC, PPP1R12B, ZFP36L2, SORBS1, PPP2R2B, APLP1, MGST1, DTNA, GINS3, DAAM2, KLHL24, DLGAP1, RHOBTB3, LRP1B, HSPA1A, PDK4, PLP1, NWD1, GABBR1, CNTNAP3B, AHCYL1, DCLK2

Column: 401_2021_2322_MOESM4_ESM.xlsx-Tab3-Unnamed_12
Caption: Supplementary file4 (XLSX 208 KB)
Genes (33): RFX4, NPL, NFIA, IGFBP5, PDK4, FYN, XRN1, MAP7, KCNN3, MAP3K13, SERPINA3, FAM162A, DCLK1, PLEKHA5, MEIS1, HSP90AA1, ADCY2, ANGPTL4, PLP1, IFITM1, RNF19A, ITPKB, NTRK2, DLG2, MAPRE2, BCL6, HSPB1, CRYAB, AHCYL1, QKI, RHOB, RORA, CACNA2D3

Column: 401_2021_2322_MOESM4_ESM.xlsx-Tab3-Unnamed_18
Caption: Supplementary file4 (XLSX 208 KB)
Genes (15): ARL17B, KAZN, IGFBP5, MS4A13, WWC1, FTL, MT2A, SERPINA3, GNA14, VEGFA, CALN1, GAPDH, NTM, CLU, FOS

Column: 401_2021_2322_MOESM4_ESM.xlsx-Tab5-Tab_5_Primary_excitatory_neuron_DE
Caption: Supplementary file4 (XLSX 208 KB)
Genes (9): SERPINI1, SYT1, CTNNA2, CCK, MT-ND2, ATP2B1, NEFL, NECAB1, CABP1

Column: 401_2021_2322_MOESM4_ESM.xlsx-Tab5-Unnamed_12
Caption: Supplementary file4 (XLSX 208 KB)
Genes (7): CAP2, NEFL, SYT1, ATP2B1, SPARCL1, ST18, PLP1

Column: 401_2021_2322_MOESM4_ESM.xlsx-Tab7-Tab_7_Primary_microglia_DE
Caption: Supplementary file4 (XLSX 208 KB)
Genes (98): SPOCK3, CHST11, S100B, ENPP2, TNFRSF1B, UNC5C, PTGDS, PLP1, RNF149, TMEM98, SLC11A1, ST18, CLDND1, STMN4, SLC1A3, EVI2A, ARHGAP26, IL1RAPL1, NEDD4L, RAPGEF5, GPM6B, RNF220, CLDN11, RGS1, APLP1, PEX5L, RNASE1, APOD, CDK18, APP, RUNX1, SLC25A37, FRMD5, PGRMC1, ANKS1B, CD9, JAM3, SEMA4D, MARCKSL1, MAGI2, CNTN2, FA2H, SLC44A1, PCSK6, KLK6, PMP22, CARNS1, ZDHHC9, PLEKHH1, PLXDC2, PHLPP1, SCD5, SELENOP, SLC24A2, GOLGA7, PCDH9, SH3GL3, PLLP, FEZ1, GPRC5B, SCD, MAP7, USP54, GNAI1, SLC2A3, QDPR, PPP1R14A, EDIL3, UGT8, CPD, HHIP, HEPACAM, CNDP1, MOG, CELF2, FKBP5, NDRG1, HCLS1, GRM3, SH3TC1, ERMN, MOBP, SORT1, SPOCK1, SYT11, CNP, ENDOD1, PTPRD, NCAM1, AKAP13, MAG, PPP2R2B, TF, TUBA1A, AKAP6, TMEM144, VWA1, FRMD4A

Column: 401_2021_2322_MOESM4_ESM.xlsx-Tab9-Unnamed_6
Caption: Supplementary file4 (XLSX 208 KB)
Genes (32): CAMK2N1, CDH20, CDK18, OR52I1, TRIM2, SCD, FTH1, QDPR, PRR5L, MAGI2, KCNMB4, FRMD4B, CADM2, QKI, CRYAB, NRXN3, DLG2, GNG7, KIAA0930, MT3, PEBP1, ANKH, RNF220, HIP1, FMNL2, FRMD5, SLC5A11, NCOA7, AK5, PLP1, CNDP1, SPOCK1

Column: 401_2021_2322_MOESM4_ESM.xlsx-Tab9-Unnamed_12
Caption: Supplementary file4 (XLSX 208 KB)
Genes (17): RPL15, RPS18, CAMK2N1, KCNMB4, SPOCK1, FXYD6, EEF1A1, MT3, QKI, CADM2, RPL27A, FTH1, RPL37, RPS26, DLC1, PLP1, FTL

Column: 401_2021_2322_MOESM4_ESM.xlsx-Tab9-Unnamed_18
Caption: Supplementary file4 (XLSX 208 KB)
Genes (80): PLP1, CCNY, GNG7, DIP2B, TMBIM6, CDK18, PTMA, RAB6A, HIP1, TAOK1, SPOCK1, TMEM165, MARCKSL1, CORO2B, FRMD4B, CERS4, MAN2A1, GIPC1, PTGDS, KMT5C, GRID2, APLP1, ZEB2, PXK, GATAD2B, SPATA6, DEPTOR, CLIP2, CREB5, FA2H, DOCK9, CNP, CRYAB, TJP1, EIF4G3, CTNND2, CNDP1, SEC14L5, TTLL7, FMNL2, ZBTB20, CALN1, EEF1A1, UBE2R2, CAMK2N1, CADM2, WSB1, ITCH, TSC22D4, SLC27A1, SHTN1, PEBP1, SLC5A11, BCAS1, PPP6R2, TBC1D12, TRPC4AP, FAM222B, FRMD5, ATP8A1, COL4A5, RNF220, PSEN1, MFSD11, TMEFF2, PPP2R2B, PCDH9, LRRFIP2, ARAP2, RERE, PHIP, ABTB2, FTH1, KIAA0930, HSCB, TMEM144, SREBF2, MBP, DDX17, DENND5A

Column: 401_2021_2322_MOESM4_ESM.xlsx-Tab9-Unnamed_24
Caption: Supplementary file4 (XLSX 208 KB)
Genes (109): CAP1, SLC6A9, HSPA2, NIPA1, TSC22D4, GSN, DPYSL5, TF, TUBA1A, IL1RAPL1, ATP6AP2, SPOCK1, CLU, PADI2, OLIG2, ANKS1B, HHIP, PTN, SORL1, ANK3, SLC38A2, CSDE1, SEMA6D, SIK3, RPL28, TUBA1B, TUBB4A, MT-CO2, HNRNPA3, RUFY3, ARL6IP5, KLK6, PEA15, FXYD6, KANK1, DNER, STMN1, ACTG1, SLC16A1, ACTB, EIF4G2, FAM171A1, CNDP1, MOBP, CALM2, ANK2, TMSB4X, YWHAQ, GAPDH, SQLE, CNTN2, LGALS3BP, RTN4, RAPGEF5, DPYSL2, HSP90AA1, PPP2R2B, S100B, SEPTIN8, CLASP2, CREB5, EPB41L2, OPALIN, TNFRSF21, MAL, RPL41, KIRREL3, PCDH9, CTNND2, TACC2, MT-CO3, SGK1, THBS2, TPPP3, GATM, RPS26, ANLN, TXNIP, ENPP6, MT-CO1, WIPF1, CARNS1, PARP1, CAMK2N1, HSPA1A, KPNB1, PAQR8, HNRNPK, APP, ERMN, AUTS2, DAZAP2, GOLGA7, MT-ND2, CA2, KIAA0930, MT-CYB, ANO4, PLLP, VXN, DHFR, PLEKHB1, MT-ND1, MAP7D1, RPS8, CDC50A, CRYAB, NLGN1, DHCR24

Column: 401_2021_2322_MOESM4_ESM.xlsx-Tab9-Unnamed_30
Caption: Supplementary file4 (XLSX 208 KB)
Genes (13): FMNL2, MT3, CAMK2N1, SREBF2, RPS26, SPOCK1, CRYAB, FTH1, CADM2, RBFOX1, PEBP1, TF, PPP2R2B

Column: 401_2021_2322_MOESM4_ESM.xlsx-Tab10-Unnamed_6
Caption: Supplementary file4 (XLSX 208 KB)
Genes (151): TMEM232, MAGI2, PPP2R2B, FADS3, PARD3, METTL15, LPIN1, DTNA, DGKB, ZNF423, SLC14A1, HSPA1A, GPHN, MXI1, ZC2HC1A, SPARCL1, SERPINA3, RFX4, MYOM1, RUFY3, GPM6A, DYNC1I1, OSBPL11, FKBP5, COL21A1, RNF149, MEIS1, CLU, DLG2, DST, KLHL24, AQP4, SCFD2, CD99, AKT3, ZFP36L1, CSNK2A1, LONP2, ENOX1, NPAS3, MAT2A, RPL37A, CELF2, WDR49, HSPB1, KCNN3, HSP90AA1, DAAM2, PTGDS, RHOBTB3, IFITM1, PRMT2, REV3L, YAP1, MAPK4, MT1E, KANSL1, CRYAB, PNISR, IGFBP5, PLEKHA5, PAPLN, ADM, ANKRD28, HSPA1B, DNAJB1, SLC9A9, IRAG1, ZBTB20, FBXL17, ACSS3, LRP1B, GALNT15, LIFR, UBC, BCL6, CAMK2G, QKI, RNF19A, PDE3A, ADCY2, HSPB8, ABI3BP, AQP1, XRN1, WSB1, MAPRE2, CRIM1, CNTNAP3B, BMPR1B, MEIS2, PABPN1, ATP1B2, AKAP6, IFITM3, PPP6R3, IRS2, ASB3, SYTL4, ARL17B, NCOA1, TXNIP, MAPK10, PDZRN4, PDK4, MBD5, MTSS2, AHCYL1, RORA, STOM, EPHB1, CLIP4, GABRB1, GPC5, ID3, ITPKB, FAM107A, PSD3, LSAMP, WWOX, NPIPB5, PPP1R12B, NPL, FAM162A, CADM1, ANGPTL4, BAG3, SORBS1, H3-3B, PDE4DIP, NTRK2, MKLN1, DDIT4, ACTB, DAAM1, PPM1K, NFIA, L3MBTL4, TNC, SNX14, IMMP2L, SLC4A4, GINS3, FYN, FOXP1, MT2A, IGF1R, TSC22D1, CADPS, MGST1, CD38

Column: 401_2021_2322_MOESM4_ESM.xlsx-Tab10-Unnamed_18
Caption: Supplementary file4 (XLSX 208 KB)
Genes (5): EFEMP1, ARL17B, CTDSPL, CHI3L1, NTM

Column: 401_2021_2322_MOESM4_ESM.xlsx-Tab11-Unnamed_12
Caption: Supplementary file4 (XLSX 208 KB)
Genes (6): HIF3A, LRP1, SCG3, RPL3, APOD, OLIG1

Column: 401_2021_2322_MOESM5_ESM.xlsx-Tab_8-Tab_8_Input_genes_for_Astrocytes
Caption: Supplementary file5 (XLSX 648 KB)
Genes (1565): DDX17, SCFD1, FYN, CEP350, SHROOM3, EFCAB11, RORA, FTL, VPS13B, PTMA, PLCB1, PMP22, ZHX2, HK1, FER, CHD6, MAST4, UGGT2, ARHGAP5, MYRIP, PICALM, ZNF521, NFAT5, CAMK1D, COL4A5, LTBP1, APP, RGS6, PPM1K, ELF2, FRMD4A, OTUD7A, SLC16A9, ACSS3, BICC1, NIN, NEBL, PLCE1, ZNF106, NAV2, RUFY3, ANGPT1, CTNND2, BCL2L2-PABPN1, TRAPPC9, MYLK, ATXN2, DENND2A, BRINP1, NFIC, ALDH7A1, PPP6R2, GATAD2B, KLHL32, R3HDM1, MARK3, DPYSL2, BAZ2B, SPIDR, THADA, KREMEN1, FOS, LMNTD1, LRP6, YAP1, GLI3, RHOB, MAP4K4, ABL2, PHACTR4, CALM1, LGI1, MT-CYB, PACRG, SPOCK1, TAF3, MYO6, TPT1, FGFR1, ADGRB3, SLC35F1, ZMYM4, RNF157, ABCA1, ZNF148, PPP6R3, MT-ND4, MEGF9, RAB31, ELP4, USP47, TRIM9, PDE7B, FARP2, MOB3B, B3GAT2, WASF2, GNAQ, ANOS1, NEMF, AGT, FBXL7, GRID1, NLRP12, SLC1A2, FAM13A, PIP5K1A, PPP1R12B, ZNF638, FTO, RGS22, ZC3H12C, EHMT1, STK33, DAP3, RPLP1, SON, PRDM16, NUP107, FAM228B, EDNRB, CADPS, KMT2A, SIDT1, CCDC30, CADM2, STIM1, TOM1L2, HELZ, PGAP1, NCAM1, GLUD1, DGKG, PDE8A, ETNPPL, CPAMD8, WWTR1, CELF1, ADGRA3, EZR, ARHGEF26, NUBPL, YEATS2, WDFY2, PTPRK, MT3, DMXL1, COG5, PPFIA1, CSNK2A1, SUZ12, NAPB, MAPT, DPP10, JAKMIP2, YARS1, CTDSPL, SEC62, SLC1A3, ZEB2, TUBD1, TCF12, MBP, ZKSCAN1, UBE2D2, CACNA1C, BNC2, PHF14, SORBS1, CNTN1, ZSCAN5A, ARHGAP26, SERPINI2, PCDH11X, CASK, HIVEP3, LRBA, SMYD3, GALNT13, MGST3, SRPK2, SNRK, ANKIB1, DAB1, SFXN5, STXBP5, PSEN1, FAM135B, TUT4, SUPT3H, GBF1, SLC26A11, RPL13, ITGB4, ATXN7L1, NNT, USP54, WSB1, UNC80, KLHL24, ST6GALNAC3, UTY, DCUN1D4, KIAA0930, ITGA6, RAB3GAP2, CRYZL1, CYFIP2, GYG2, FGFR2, RIPOR2, NT5C2, BTBD9, SESTD1, FKBP5, ELMO1, RSRP1, AFF4, PDLIM5, MAN1C1, BCL2L13, SIPA1L1, MT-CO2, SRSF4, CAMK2G, EFNA5, ARFGEF2, CDH12, GPHN, FBXO42, CELF2, ACACA, SPATA13, SEPTIN9, STON2, ARIH2, PTPRG, ZNF292, CHCHD3, EPHX1, FGD4, PREX2, CAB39L, TF, CTBP2, TDRD3, TENM2, IRS2, MTMR3, ADAMTS9, ACACB, USP32, RBBP5, SLC24A4, UBE2D3, PRMT2, MXI1, KMT2E, NUDT3, VPS13D, MTCH2, WIPF2, AIG1, TCF4, MINDY2, STAG1, GRID2, NAV1, EGFR, TOP1, EFCAB3, FTH1, LARP1, MPRIP, GAREM1, NEGR1, TIAM2, SMOC1, ADCY8, DGLUCY, PLCH1, CHST11, IMMP2L, GNAS, CCDC85A, LARGE1, COLEC12, CPEB4, ADGRV1, PON2, ZDHHC14, IFT88, TSHZ2, ANKRD17, GRAMD2B, AGO3, ST3GAL3, TMEM245, NBR1, CHI3L1, CNTNAP2, HIF1A, FAM222B, SLF2, FAM53C, C8orf34, SEC31A, RNF130, SSBP2, NMT1, ASCC1, INPP4B, DAAM2, ACSBG1, GNG7, TACC2, PTPRD, TFDP2, MED13, XPNPEP3, NWD1, FAM120B, CD38, CHN1, TIA1, CAMSAP2, RTN3, HERC2, ARMC9, TXNIP, ADD1, CYP46A1, SCARB2, ASH1L, GFAP, ZFYVE9, RFX4, RBM39, APC, ZNF609, STAT3, SPECC1, CREB3L2, TSC22D2, EVI5, PATJ, PGAM2, ZC2HC1A, SUGCT, NCOR1, FARP1, ARID1B, RFTN2, PAM, NKAIN3, KMT2C, DCLK1, MYO9A, MARCHF3, R3HDM2, MSRA, SLC4A4, DCAF10, KAT2B, SPATS2, LRRTM4, GOLIM4, MT2A, PARD3B, CNNM2, FAM171A1, SLC38A1, PARD3, AFF1, CANX, KPNB1, TRIM2, DYM, MAP3K13, COP1, GNA14, GABRB1, NCAN, RICTOR, PLXDC2, UBC, CPE, MTSS2, KIAA1958, KCTD1, PPP2R2B, N4BP2L2, DARS1, FBXL2, HMGB1, MARCHF6, SLC24A2, DHRS7B, CECR2, TRIM33, DNM1L, DNAJC1, TSTD3P, ACTG1, HDAC4, NKAIN2, USP53, TMEM192, CDK17, SCD5, PDZRN3, NUCKS1, KLHL23, ST8SIA1, MAPK8, PDK4, NFATC3, GPI, PRKN, CDH2, DIP2C, GON4L, RTN4, RNF170, MTDH, SPIRE1, TTC3, NIPBL, RPS11, NSD1, ADAMTS6, MALRD1, SUGP2, ARIH1, RHOT1, DPYSL3, NCAM2, MT-CO1, CCDC142, TBC1D32, ASPH, CADM1, KIAA1217, SECISBP2L, MTUS1, ASTN1, DIS3L, TAF15, STARD13, WDR70, FERMT2, PLEKHA7, STX8, RBM6, SYNRG, NDRG2, IGFBP5, NFX1, MTG2, NPL, RETREG1, SLC25A37, CBR4, DOCK5, ELMOD3, QKI, SOS1, ZMYM5, MMD2, TAX1BP1, NSMCE2, NRDC, SMG6, AQP4, RNF24, ACTB, KCND2, OSBPL9, ULK4, RERE, PRKAR2A, EXD3, XPO1, CST3, FAM193A, ADK, ARL15, NBEA, DOCK3, PRPF8, HMBOX1, ARHGEF10L, GSN, FLRT2, MAOB, TAOK3, RIOK3, SCAPER, MAPK4, WDR49, RB1, ZFP36L2, FOXN3, EFHD1, CRIM1, PITPNC1, BMPR1A, LIMCH1, ZNF438, SMARCC1, ARNT2, HIBCH, ARID5B, UBE2H, SYNPO2, DLGAP1, STPG2, TPST1, TMEM232, RPS24, FBXL17, ZNF652, ISG20L2, RBFOX1, MRTFB, SDCCAG8, CACNA1A, CACNB2, PFKFB3, GIGYF2, PDE3A, DAAM1, CDK14, RBPMS, RAP1GDS1, CDK13, UBE2E2, USP9Y, TNRC6B, HSPB8, ANKRD44, DHRS3, CSMD3, MLLT6, NRXN3, RNF13, DOCK10, AGBL4, LRP1B, DIAPH2, ANK2, ANAPC16, PTPRA, CDH20, ZFAND5, CDC14B, CD63, EFEMP1, ELOC, CAMKMT, YIF1B, EHBP1, ERBIN, RPS6KA5, SMARCA2, ZBTB16, PCDH17, ECHDC2, ABCC1, HSPA9, SEPTIN7, S100B, CTNNA3, MT-ATP6, SGIP1, MACROD2, PBX1, NTRK3, PDXDC1, ST6GAL1, MAP4K5, RFX2, SLC25A18, GNB1, SPPL3, SGK1, AHI1, RGS20, CCDC148, GTF2IRD1, LHFPL6, DPYD, SCD, YWHAE, CFLAR, GPM6B, HINFP, AOPEP, ENO1, RGL3, SLC24A3, NF1, MAP1B, RASAL2, ANK3, TNS1, TLK2, TSPAN5, ACSL3, DAPK1, CEP85L, GPATCH8, LRP1, FRMD5, IGSF11, FOXO3, TAOK1, REV3L, XRN1, ARB2A, FBLIM1, CAST, MYCBP2, GPC5, SLC2A3, FGF1, PPP1R9A, PPP2CB, ACTN1, BIRC6, ANKFN1, CAPN2, SYT11, LRCH3, ACYP2, PHYKPL, SLC7A11, DENND1A, SLC6A1, ARMH1, EEF1A1, MAPK10, NFIA, HSPA1A, PSD3, EYS, ATP5ME, SORL1, CERS6, ADGRL3, MFHAS1, MRTFA, ZMYND8, MBD5, NAIP, CCND3, TANGO6, ZNF532, HYCC2, EPS15L1, RASGEF1B, PHLPP1, PRICKLE2, SLCO3A1, SEMA4B, MTA3, PLEKHA5, RAD51B, HPSE2, DRC11, RORB, SMAD1, MGAT4C, PAQR8, APLP1, TSC22D4, UBE2K, CEP83, TTC17, WDR7, ITGAL, AK3, FAM107A, ATG7, OGDH, PDZRN4, NCKAP5, SLMAP, CRYAB, LRIG1, CBX1, STXBP5L, CAMK2D, NFASC, GPBP1L1, ATP9B, PDE8B, MT-CO3, PPP3CA, PIK3C2A, DHDDS, PXDN, NPIPB5, CLIC4, TGFBR3, SERPINE2, TGFB2, EPS15, DYNC2H1, STAU2, OGFRL1, POLR2F, TBC1D1, LRRFIP1, TP53, PRKAG2, C2orf72, RPS6KA2, ID3, INTS10, EXOC4, RANBP3L, RGMA, MAP2K5, GTF2I, NTRK2, GPT2, SLC35G2, IFT172, CAMK2B, ITGA7, GRIK4, PUM1, SLTM, VMP1, CNTNAP5, CACNA2D1, AQP1, SLC25A26, REPS1, CDC42EP4, APBA2, SPIN1, CAMTA1, ARHGEF3, TUBA1A, KAT6B, EPC1, BCL6, RIMS2, UBXN2A, PPP1R12A, RPS27, RASSF8, HADHB, ZDHHC17, ZNF423, CNTNAP3, SLC12A2, CEP170, IQCK, INSR, GPBP1, AHNAK, SDC4, FNDC3B, GMDS, COMMD1, MKLN1, JUN, GLUL, DMD, MAT2A, HNRNPA2B1, PPP1R13L, MACF1, HSPB1, SLC39A12, PACS1, KIF13A, ETV6, PLEC, DSCAML1, CNN3, SORCS2, TCF7L2, TMEM87A, MGST1, ERC1, SOX6, PAMR1, DCAF5, RABGAP1L, PSD2, PTPRM, NRG3, MAP7, HSP90AA1, PIP4K2A, HDAC8, THRB, NPEPPS, PKN2, NALF1, AAK1, NR6A1, ASB3, SMC5, NMT2, VPS35L, INTU, TERF2IP, ANKFY1, GNA12, TMEM135, LMBRD1, BICD1, PRKG1, SPTBN4, SYTL4, ROCK2, FUT8, DNM2, TPD52L1, BCAR3, LIFR, SLC39A14, ZFHX3, STAT5B, SREBF2, SNX14, DNAJC7, TBC1D5, BLTP1, WDFY3, ATG10, ALCAM, TNC, RGS7, ENTREP3, EIF2B3, TTLL5, P4HA1, EYA1, NFIB, FNBP4, PRXL2A, MYO9B, TJP1, WDPCP, TSC22D1, MED12L, ZFAND3, SOS2, SGMS1, CMIP, GTF2H2, ID4, AP3B1, EDIL3, ARHGAP31, SORT1, TMTC1, DPH6, C6orf62, SPATS2L, WAC, CRADD, TEAD1, ARAP2, POGZ, KDM2A, SPON1, FHAD1, KLHL20, PRKCE, PHACTR3, ABI1, CHPT1, HOOK3, RIN2, PLEKHA6, GINS3, PKM, KATNBL1, RDX, SAFB2, VPS53, RABEP1, MIGA1, TRPS1, PIBF1, ATP2B4, SFXN1, RNF19A, DLG2, LRRC4C, CNKSR2, TANC2, AKAP6, KANK1, TMEM63A, ZMYM2, ZNF345, SLC30A9, CLUL1, TLE1, IL1RAPL1, ATP1A2, TBL1X, SLC44A1, MAML2, PLP1, VEZT, PRDX6, ZZEF1, L3MBTL4, NPAS3, KAZN, TMC7, MAPRE2, SGCD, DCAKD, OTUD7B, ANTXR1, ACO2, DIS3L2, GAB1, DYRK1A, IRAG1, TSLIG1, HYDIN, PUM2, UBR1, PCCA, CSTPP1, AP1S2, PTPRF, DDX10, MSL1, KDM2B, ABR, OLFM2, ZBTB7C, GLG1, NALCN, DHFR, ABCD4, INTS6, SRGAP3, MAP3K20, SPG11, SUMF1, CACNB4, MAML3, AKAP10, ITCH, FEZ1, OSGIN2, BCL2, PPM1E, UBAP2, ASAP1, SETD5, RUNX1, CREBBP, PHF21B, CALN1, CLIP1, PHYHIPL, DDR1, GOLGA4, EMID1, CARF, DPP9, RALGDS, GABBR1, BICRAL, ABI2, KANSL1L, PRTFDC1, LUC7L3, ZFP36L1, EEPD1, PALLD, ROBO2, GLIS3, ANKRD12, UBE4B, TCF7L1, ANKDD1A, FBXO16, MT-ND2, TMEM132D, MBOAT2, PI4KA, PTPRT, OPHN1, IARS1, MON2, ARL17B, CLEC16A, CD99, FNBP1, TOB1, RAB7A, RAB30, GAPDH, NDUFS1, RPRD2, BMP2K, APBB2, HERC1, PCDH9, FBXO11, EIF4G3, SNX32, ZCCHC7, TMBIM6, ZBTB35, DCLK2, TRAK1, PTBP2, MAGI1, RPLP2, HSPA1B, CCSER2, ATP13A4, STRADA, OSBPL1A, UBQLN1, ZNF280D, HIPK2, C2CD2, MYO1E, NRF1, ATE1, H3-3B, PCM1, BMPR2, NUMB, NEO1, BAG3, CACHD1, DRC8, BMPR1B, PPP1R3C, NSD2, VEGFA, PPP2R3C, ITSN1, NDFIP1, ARL3, MID1, TPCN1, DCC, WWOX, DENND5A, CDHR3, ZFYVE21, SOX5, EXOC6B, AK9, HECTD1, SIK2, DPF3, ARHGEF12, PLPP3, SLC25A13, APCDD1, SLC14A1, RAB10, CNOT4, LDLRAD4, OS9, ZSWIM5, RNF220, WLS, ZNF791, MYOM1, CD44, SCMH1, OSBPL11, MLLT10, PBRM1, NEK1, GJA1, SPATA6, EIF3B, XPR1, CCSER1, DLG1, VDAC3, TMTC2, ADRA1A, IQCJ-SCHIP1, FAM168A, ADCY2, KIF1B, ATM, ATP6V0A1, TNIK, COL21A1, CBFA2T2, FDFT1, ANO6, DENND4C, LRP4, SPAG9, RBM26, SGK3, CNTN5, NPAS2, PCDH15, WNK2, ACSS1, UBR5, RTN1, TTYH1, APOE, DNAJB1, SENP6, RC3H2, DYNC1H1, BTBD7, NR3C2, FAM135A, YPEL2, NBEAL1, ABI3BP, DKK3, TTC7B, NIPSNAP2, PTCD3, OSBPL6, VGLL4, TMCC1, PIGL, UBE2G2, FGF2, POU2F1, NKTR, DNER, ACOT9, NRXN1, ITPKB, SOX9, INVS, ACKR3, NR3C1, CLIP2, AMBRA1, MTHFD1L, PRRX1, CACNA2D3, CDC14A, GALNT18, RABGAP1, DGKB, DIP2B, KIAA1328, ESRRG, NXN, GARNL3, CUL3, GNB5, DLC1, MAP4K3, LRRFIP2, RGS12, ADNP, SYT17, PRKDC, ID2, UBE2R2, CCDC88A, CRB1, ZFYVE28, ECE1, GNAO1, PHIP, KMT5C, LMO3, PPARA, SETD2, KIDINS220, PLCB4, PTP4A2, PDE4DIP, GATAD1, MATN2, EXT1, ELN, MT-ND1, CDC27, SEMA3A, COPA, AUTS2, SPARCL1, NCOA1, RHOBTB3, FAF1, ITFG1, PRRT2, RPL13A, RALGPS1, TESK2, ANKS1B, JARID2, SBF2, RUFY1, FNDC3A, ATP6V1C2, LONP2, ERBB4, DNM3, IGFBP7, AKT3, RAD9A, LSAMP, ARID2, TRPM7, AVL9, HEPACAM, ACOT11, ITPR2, GSK3B, RNF115, UBR2, PNISR, ATXN1, VCL, PCSK5, MAGI2, RNF149, NEDD4L, ETFA, CYP4F3, SND1, ARHGAP21, TTC28, ZMAT1, PTPN13, NRCAM, HIPK3, HSDL2, DOCK7, COL5A3, FGD6, DIPK1A, RPL37A, VTI1A, AGAP1, ZBTB20, UBE2E1, ARID4B, NBPF9, GPC6, NAV3, PTPN2, PHF20, TOX, DENND4A, LPP, IL1RAPL2, TTC7A, SEC23A, PAN3, ZNF451, PKIA, ATXN10, STARD9, DNAH9, FARS2, TENT2, SMG1, MAP4, MCCC1, PPFIA2, ZNRF3, GALNT10, ADD3, CEP112, FHIT, PAAF1, MAP3K5, PTGDS, BPTF, NCOA6, MEIS2, RALGAPA1, TIMP3, HIP1, LAMP2, SNX6, PLOD2, PALM, IDH2, RBMS3, FADS2, TLK1, FOXP1, SPOP, SAMD4A, ST7, SSH2, KAT6A, HSD17B12, SUFU, PTEN, PHC3, ENOX1, NUP188, YWHAZ, RHEB, CD81, MKNK1, CDH4, MFSD11, ATP9A, SCAF11, RSF1, CPEB3, BBX, MSI2, LIMS1, GAB2, MZT2A, EFR3B, PDZD2, CSNK1A1, LRRC37A3, SIL1, PTPN4, CADPS2, FCHSD2, AP1S3, PER3, ANKRD11, RYR3, PFKP, EPB41L2, SLC27A1, RNF114, AKAP13, ALDH2, AKAP9, PHF21A, LPIN1, TACC1, FMNL2, UBE3C, CPQ, NSD3, PEBP1, C2CD3, PAX6, MARK4, PRKD1, PIAS1, GALNT15, PRKCA, ZNF397, ADAMTSL3, KCNMA1, ATG2A, PPM1B, ALPK1, KCNJ3, NTM, EP300, IFITM3, ZRANB3, ANGPTL4, DENND5B, ATF7, SLC7A2, CNP, PDE4B, LGR4, FGFR3, PDS5A, TOB2, CHL1, EYA2, PKD1L2, NCKAP1, HS6ST3, HIF3A, MICU1, GOLM2, KLF12, SLC9A9, COL27A1, C1orf21, STK3, POLK, TNKS, PDE4D, NBPF11, KDM5B, CSRNP3, GPM6A, RBPJ, CUX1, BRAF, RBFOX2, CNTNAP3B, LAMA1, PABPN1, MT-ND3, MAGI3, GPRC5B, ANKRD36, SIAH1, ARHGEF4, KCNN3, PTPRZ1, TSPAN3, HES2, HILPDA, ZHX3, PPM1L, SNX29, ATP1B2, BABAM2, NOTCH2, ARHGEF10, SFPQ, CHD2, EPHB1, DHRSX, ABHD3, RAB3GAP1, WDR19, KDM4C, RAF1, PIK3CB, TNRC6A, TAB2, PTK2, FOXJ3, SRGAP1, SMAD9, FIGN, SYNE1, SERINC5, UBR7, SEPTIN11, ITGB8, ITSN2, ENTREP1, EPHA6, WWC1, ICA1L, MED13L, RNF19B, TMUB2, SPAG16, ZNF3, DTNA, ATRX, DOCK1, PPP2R5E, USP22, ACAP2, BAALC, ENAH, TJP2, LYST, GSTK1, CDKAL1, BCAS3, VWA8, BCKDHB, ESYT2, TRPM3, IGF1R, HERC4, CSGALNACT1, PLEKHB2, PSAP, KANSL1, MYO10, CHD9, VCAN, ZFR, RAB11FIP3, PLPP1, FUT9, SIK3, CCAR1, MT1E, SOD2, BBS9, ETFB, AHCYL1, DPP6, MGAT5, FGGY, DNAL1, PFKFB2, MBNL2, SIPA1L3, AHCYL2, TECPR2, ASTN2, CCDC91, SNAP29, USP34, SFMBT2, DENND2B, REV1, ELL2, RPL41, ARSG, SORCS3, BRWD1, SERPINA3, MAP3K2, FOXO1, NOVA1, CCNI, SOX2, KALRN, CDC42BPA, CCNY, SPTAN1, OGA, DDAH1, SH3PXD2B, DOCK4, RFX3, FRYL, FBXL20, IFT22, SLC20A2, ANKRD28, PAFAH1B1, CLU, ZRANB2, ELF1, SASH1, DTNB, SLC39A11, GNG12, RILPL1, ASAH1, NCOA2, ARID1A, PHACTR1, TMEM143, NAALADL2, FOCAD, MBNL1, CARMIL1, CA8, TRIO, ZNF518A, NLGN1, DDX5, TMEM144, DST, CTNNA2, SPTBN1
